Paper: PMC11186631
Source: Rummagene, which extracts columns of genes from supplementary tables. Genes are given as human symbols even where the study used another organism, and not in the table's order.

Column: elife-88895-supp1.xlsx-1R-Hugo_Symbol
Genes (18): PCDHA12, TRIP12, ZNF513, BRAF, ABCA8, ESRP1, DEPDC5, TP53, TG, CIC, SCNN1D, MAGEB1, C7, ZIC1, THOC2, LRRIQ1, PTEN, CEP290
